Paper: PMC9951478
Gene lists read by software from the paper's tables and supplementary files (Rummagene). Names were converted to human gene symbols, whatever the organism studied; row order is not kept.

Column: 13059_2023_2874_MOESM2_ESM.xlsx-Table_S1-Table_S1_Genes_with_weighted_East_African-EUR_eQTL_FST_scores_greater_than_99_of_genome-wide_SNPs
Caption: Additional file 2: Table S1. Genes with weighted East African-EUR eQTL FST scores greater than 99% of genome-wide SNPs. Table S2. Spliced introns and related genes with weighted East African-EUR sQTL FST scores greater than 99% of genome-wide SNPs. Table S3. Genes with weighted East African d-statistic and PBS scores greater than 99.5% of genome-wide SNPs. Table S4. Introns and related genes with weighted East African d-statistic and PBS scores greater than 99.5% of genome-wide SNPs
Genes (17): ARL6IP4, ARPC1B, ATP6V0D1, CCR1, CD226, CXCL8, HEBP2, IFT56, INO80B, MTRFR, PASK, PCMTD1, PF4V1, RAB5C, RNF135, SNF8, SSU72

Column: 13059_2023_2874_MOESM2_ESM.xlsx-Table_S1-Unnamed_2
Genes (17): ARL6IP4, ARPC1B, ATP6V0D1, CCL4L2, CCR1, CD226, CXCL8, HEBP2, IFT56, INO80B, MTRFR, PASK, PCMTD1, PF4V1, RAB5C, SNF8, SSU72

Column: 13059_2023_2874_MOESM2_ESM.xlsx-Table_S2-Table_S2_Spliced_introns_and_related_genes_with_weighted_East_African-EUR_sQTL_FST_scores_greater_than_99_of_genome-wide_SNPs
Genes (19): ANKRD44, ARL6IP4, BTN2A2, BTN3A3, CNBP, CPQ, DENND10, GANC, GFUS, INO80B, NADSYN1, PRPSAP1, PSMG4, RAB2A, RANBP2, RBM23, RPL22, SLC25A37, STAMBP

Column: 13059_2023_2874_MOESM2_ESM.xlsx-Table_S2-Unnamed_3
Genes (20): ANKRD44, ARL6IP4, BTN2A2, BTN3A3, CNBP, CPQ, DENND10, GANC, GFUS, INO80B, NADSYN1, NPEPL1, PRPSAP1, PSMG4, RAB2A, RANBP2, RBM23, RPL22, SLC25A37, STAMBP

Column: 13059_2023_2874_MOESM2_ESM.xlsx-Table_S3-Unnamed_1; 13059_2023_2874_MOESM2_ESM.xlsx-Table_S3-Unnamed_2
Genes (18): ACSM3, ADAM8, ARHGAP9, C1QTNF6, C6orf62, CENPK, CYREN, GBP4, HEBP2, LIAT1, MICA, MYO15B, NUTM2B, RIN1, SPDYC, TMEM216, UBE2L3, YWHAG

Column: 13059_2023_2874_MOESM2_ESM.xlsx-Table_S4-Unnamed_2
Genes (22): ARHGAP9, ASB8, C19orf47, CCNY, GBP2, HLA-B, HLA-C, MAN2C1, MARS1, MICA, MTERF4, NDUFS5, NUAK2, OS9, PSMB9, PSMD8, RUFY1, SNUPN, STX4, TAX1BP1, TM2D3, TMBIM1

Column: 13059_2023_2874_MOESM2_ESM.xlsx-Table_S4-Unnamed_3
Genes (21): ARHGAP9, ASB8, C19orf47, CCNY, GBP2, HLA-B, HLA-C, MAN2C1, MICA, MTERF4, NDUFS5, NUAK2, OS9, PSMB9, PSMD8, RUFY1, SNUPN, STX4, TAX1BP1, TM2D3, TMBIM1
